Paper: PMC4229222
Gene lists read by software from the paper's tables and supplementary files (Rummagene). Names were converted to human gene symbols, whatever the organism studied; row order is not kept.

Column: pone.0112582.s001.docx-0-
Caption: culture of glioma cells from patients is reported in ref [12] and supporting information (**File S1**)  Detailed description of methodologies and measurements performed: Cell culture. Flow cytometry and immunofluorescence procedures. AFM indentation measurements. On the role played by cell elasticity on SCFS measurements. SCFS measurements. Table S1 in File S1: Surface immunophenotype of GASC and Gasc. Results are expressed as percentage of cells expressing the assessed marker. Student t-test: significance p<0.05. Figure S1 in File S1: SCFS measurements of GASC/Gasc subpopulation on fibronectin. Comparison of the detachment forces obtained for GASC on fibronectin and Gasc on fibronectin for increasing contact time (For a better visualization and comparison of the data, Y scale is reported as Log scale). No significant differences are observed for all the contact times investigated.(DOCX)  Click here for additional data file
Genes (16): ABCG2 ANPEP CD34 CD38 CD44 CD59 CXCR4 ITGB1 KDR KIT MME NGFR NT5E PROM1 PTPRC THY1
